Paper: PMC4279907
Source: Rummagene, which extracts columns of genes from supplementary tables. Genes are given as human symbols even where the study used another organism, and not in the table's order.

Column: 12876_2014_Article_208.nxml--Unnamed_0
Caption: CASP-1, IL-1B and IL-18 mRNA shows that these genes are co-regulated in adipose (Table **3**)  Correlation among mRNA expression levels of inflammasome componentsNALP1NALP2NALP3NALP4NALP5NALP6NALP7NALP8NALP9NALP10NALP11NALP12NALP13NALP14IL18ASCCASPIL1B
Genes (16): NLRP6, NLRP3, NLRP2, IL1B, NLRP13, NLRP4, NLRP12, NLRP1, NLRP11, NLRP14, IL18, NLRP7, NLRP9, NLRP10, NLRP8, NLRP5
